Paper: PMC7917330
Source: Rummagene, which extracts columns of genes from supplementary tables. Genes are given as human symbols even where the study used another organism, and not in the table's order.

Column: dddt-15-705.nxml--Gene
Caption: top five target genes in the PPI network and the main targets of DBD (**Table 3**)  Parameters of the Top 30 Genes in the PPI NetworkPTGS2JUNEGFRESR1CASP3STAT3MMP9RELAPPARGARAHRPGRMMP2CYP1A1CYP19A1NCOA1CASP8NCOA2NOS2APPPARP1ESR2ABCB1METCASP9PLAUMMP1PPARARXRATLR9
Genes (30): ESR1 CYP1A1 AR APP JUN RELA AHR CASP3 PPARA STAT3 ABCB1 CYP19A1 PGR EGFR RXRA MMP9 MMP1 MMP2 MET CASP9 PLAU PPARG TLR9 CASP8 NCOA2 PTGS2 NCOA1 ESR2 PARP1 NOS2
